Source: Rummagene, which extracts columns of genes from supplementary tables. Genes are given as human symbols even where the study used another organism, and not in the table's order.

Genes (5): ICAM1 SELP CD40LG PF4 SELE
Column: ijms-26-11932.nxml-Table_4-Variable

Paper: PMC12732510
